Paper: PMC4182719
Gene lists read by software from the paper's tables and supplementary files (Rummagene). Names were converted to human gene symbols, whatever the organism studied; row order is not kept.

Column: pone.0108708.s007.doc-0-Gene
Caption: Synthesis Kit (Thermo Scientific, Waltham, MA). RT-PCR was performed with the primers listed in **Table S1**  Primers used for real-time RT-PCR. (DOC)  Click here for additional data file
Genes (5): DNMT1, DNMT3A, DNMT3B, FHL1, GAPDH
